Paper: PMC4823049
Source: Rummagene, which extracts columns of genes from supplementary tables. Genes are given as human symbols even where the study used another organism, and not in the table's order.

Column: oncotarget-07-2475-s003.docx-3-Gene
Caption: resection margin tissues and were obtained from gastric cancer patients with a favorable prognosis (**Supplementary Table S1**)
Genes (27): KDM2B SYNPR DTNA RARB DLGAP1 USP3 NOVA1 STX3 TRAF6 EGR3 MXD4 RUNX1T1 STRBP SRSF6 SYT1 NUMB KCTD15 CCDC117 MYT1 SMAD4 RFX7 MPPE1 BCORL1 VASN LRRC15 HNRNPD HMBOX1
